Paper: PMC11401587
Source: Rummagene, which extracts columns of genes from supplementary tables. Genes are given as human symbols even where the study used another organism, and not in the table's order.

Column: mmc1.pdf-0-Unnamed_0
Genes (8): SOX14, PTGS2, FZD10, MUC7, IL23A, CT83, ST6GAL1, HOXC10
